Paper: PMC3919750
Gene lists read by software from the paper's tables and supplementary files (Rummagene). Names were converted to human gene symbols, whatever the organism studied; row order is not kept.

Column: pone.0087762.s002.docx-0-Nearest_Gene
Caption: reported with diabetes risk after adjusting for age, sex, dialect and 10 principal components (**Table S1**)  Association results of Singapore GWAS for known T2D loci. (DOCX)  Click here for additional data file
Genes (30): ANK1 AP3S2 ARAP1 CDKAL1 FTO GLIS3 HMG20A HNF4A IGF2BP2 JAZF1 KCNJ11 KCNQ1 LAMA1 MAEA NOTCH2 OASL PEPD PRC1 PTPRD RBMS1 SDHAF4 SLC30A8 SRR ST6GAL1 TCF7L2 THADA TP53INP1 VPS26A WFS1 ZFAND3
